Paper: PMC11512568 (part 3 of 4)
Source: Rummagene, which extracts columns of genes from supplementary tables. Genes are given as human symbols even where the study used another organism, and not in the table's order.

Column: iovs-65-12-40_s004.xlsx-scramble_lowerthan_shPAX6-SYMBOL
Genes (969): CFAP251, ASB1, PAPPA, PTPRD, GDNF, IFITM10, SLC9B2, NKX1-2, GLS, SPOCD1, BICD1, FOXD4L1, PUS7, MN1, SLC16A9, MAPK15, BCL11B, NT5DC3, JAG1, PMP22, CNN1, FLNA, POLN, CDH3, GRB10, FAT3, LRFN4, GSTT1, CDH2, SLC19A1, CSGALNACT2, MMP24OS, KBTBD8, CCDC88A, RBM3, FUS, RASSF10, ACTN1, IFFO2, KRT6B, MYO15B, ROR1, CDK6, ERV3-1, L3HYPDH, NUAK1, RET, CCNL1, SLC30A4, ENO3, NUMBL, PRR9, SLC68A1, PBRM1, RIPOR2, DFFB, RTTN, JUN, HAP1, SLC25A27, CACNG4, FAP, KATNAL1, WASHC2A, SLC39A13, KIAA1549L, PAQR6, ADCY1, TMEM198, RNF207, KRT6A, PKD1, LIPK, TBC1D4, TSHZ3, FRMD4A, IRS2, ADGRA3, RNF38, AGAP6, CDA, ZP4, NACC2, CARD10, MAP2, RHOB, MTMR11, CCDC14, SNAI2, NES, UCK2, MYADM, TOP1MT, AJAP1, MEOX1, KCNAB2, WDR18, SHISA2, UHRF1, FRMD6, NEDD4, FBN2, CD1D, TMEM130, ATXN7L2, INHBA, ONECUT3, SLIT3, LIMD2, TUBA1C, CDHR2, LCAT, GSTT2, C1R, TPX2, TCHHL1, TRIM66, TTLL3, EDA2R, CSF2, LRRC10B, SPINK6, UNC5C, PID1, SLC7A1, NRG1, CDH4, TAF1D, AHNAK2, COL5A3, VASH1, GABBR1, GATA6, GPRIN1, UPP1, SLC26A2, IL33R, GFPT2, PSMD9, EYA4, NT5C, ZEB2, IL1RAP, TMPRSS11E, RNF222, DIAPH3, SLC43A3, NCAM1, TPM2, CACNG8, PLOD2, LPCAT2, ZBTB37, C22orf23, TRIO, CAVIN1, NHLRC4, EPC2, HNRNPM, WASF1, MICALL1, ZNF469, PRR22, MAP7D3, TNFRSF10D, PTPN21, SBK1, FLNB, SHH, MATCAP1, KDR, PABPC1L, BAMBI, RPS23, CMTM3, DDX51, ANK1, HS3ST3A1, SCN3B, SDK2, COL4A6, MRNIP, CTXN1, ERF, GXYLT2, IL18BP, NEFL, DIRAS1, KCNJ12, KCNJ15, CHAMP1, ZG16B, SOCS3, MGAT5B, ROBO4, MYH9, RUNX1, ZNF300, GPER1, PLA2G6, NEFM, ITGA1, CEP95, OR2I1, ARHGAP33, IGFN1, CAMKK1, CCDC9B, CLCA2, MYC, FABP3, TUBA1B, CCNL2, HSF4, SLC2A5, ALPI, OTUD3, RPL36A, RBM6, CSMD3, PCDHGA2, ZNF521, ARMC5, TOX, SLC43A2, IL11, SHC3, H4C5, UCHL1, PLP2, CSF1R, PLEKHG5, SRRM2, SYT14, PLA2G4E, RTN4RL1, PORCN, KLC1, MSRB3, PPIF, MFNG, SALL1, CDK14, COL27A1, APBB2, HTRA1, PCBP4, KCNMA1, COTL1, METTL18, PDPN, KRT6C, DLK2, ZNF532, CRISPLD2, CNFN, CHKB, ATP12A, SFRP1, CTNNAL1, GARIN1A, HS3ST2, ROBO3, CLIC3, APBB3, IL31RA, SULF1, PLPP4, DDX39B, NDRG4, CLDN9, UVSSA, TNNI2, EZH2, TRAM2, ANKRD13B, WDR54, ATP8B2, TIMP3, AMOTL2, ARVCF, SLC2A9, BFSP1, IRX1, NOG, KLF2, ELFN2, HSPA12A, DISP2, SRSF5, CDH11, CNTN3, APCDD1L, TRPV3, COL5A1, MMP8, YJEFN3, IL32, BACH2, CCL2, HR, TUBA4A, ANO4, THOC1, MASP2, PARD6G, ADAMTSL4, RBIS, ALOXE3, SV2B, JMJD7-PLA2G4B, CSF3, RAET1L, SFN, PHLDB1, ATG16L2, TYMS, GLI1, COL4A5, FGFBP1, TP73, HNRNPDL, GSTT2B, FEZ1, PHLPP2, SH3YL1, DLX3, ADARB1, RHCG, NOS3, VNN1, VGLL3, SMPD3, FAM156B, NKX3-1, TSPYL4, NCR3LG1, PDGFB, SEC14L2, MMP9, MSANTD2, ZNF697, POU2F2, MYLK, ASNS, CMKLR2, PCDHGC5, TRAF3IP3, SMOX, ZBTB12, PCDHGB7, ZNF784, PCDHGA6, CPT1C, TCHH, STK11IP, FOXE1, ATAD3B, SLC9A3, UBASH3B, ABTB2, MAPK8IP3, GSTM1, STK32B, SIRPA, PLD6, FJX1, SBSN, PCDHGB3, USE1, FBN1, PARVB, MMP2, NNAT, KRT80, THBS1, CHST10, PKP2, PHLDB2, LCE1A, SERPINB13, FAM167A, FHL1, WDR97, C6orf141, STK17A, SERPINB2, TNF, GPR176, VEGFC, MICAL1, KLK14, C5orf46, STX2, QKI, NCOA5, EPAS1, POSTN, TMPRSS11F, MAP3K12, PMEPA1, TSPAN7, ST8SIA1, GOLGA8A, ALOX15B, PLIN4, IDS, LCE3E, C6orf15, COL1A1, CREB5, FSTL3, RBMX, PTMS, IL1R2, TNFAIP3, SCNN1D, IL1B, HES2, CGB8, INSYN2B, SEMA6B, SEC31B, RBM24, MDC1, SNAI1, CYGB, SUV39H1, NPIPB3, PRRT2, SEMA7A, EDN1, CENPT, TRAF1, FSTL1, SSH1, PRICKLE1, TTC32, CNTNAP1, NEFH, SATB2, PAX8, HIP1, ZNF561, TMTC4, LOXL4, MYCN, NXPE3, CDK5R1, ITGB4, PDLIM7, LIMK2, MAP6D1, CORO1A, CDH13, C1S, EGR3, LRRN1, PXDN, CTTNBP2, TEPSIN, LIPG, AJUBA, CCN1, TPM1, NFKBID, SLC2A3, DOCK11, NPBWR1, TUBB, CAPN2, ODC1, FLRT2, GLI3, SYNE1, LENG8, COL1A2, BTBD19, TMEM131L, ODAD1, IRF9, RPS2, SLC25A37, ODAPH, TLR6, ACIN1, TNIP3, ZNF345, DKK1, CDH8, FOLR3, MLLT11, ZNF117, NFATC1, KIF26B, EPHB2, ANXA6, CRCT1, FAM76B, OLFM1, NAV3, CHML, SACS, DSCAM, ACAP3, ACTRT3, FZD2, UCN2, CDH5, MYL9, LDLR, ZNF17, SPEG, CALHM5, TGFB1I1, PSORS1C1, FBXW10, NDST1, ZNF708, ANO9, DLX2, KLF7, TOX2, SDC2, GREM1, ST6GALNAC5, TUBB6, PCNX4, IL6, ANXA8L1, NCAPH2, GALNT10, EN2, KIAA1755, ATG9B, FIGN, PRB2, SFPQ, SGCA, PLAUR, SRSF3, C1QTNF1, AMIGO2, MMP11, SPRR2G, ADAMTS9, PRICKLE2, LIF, MAB21L4, CORO6, HNRNPH1, ARHGAP8, GLIPR1, NOCT, MCM2, RTN4RL2, ACTBL2, A2ML1, KLHL4, MNMIP1, FANCC, LDLRAD3, COL3A1, TLN1, OLFML2B, TIAM2, PLCL2, CSDC2, GABBR2, STMN3, SNAPC4, FBXL16, PTBP2, ADRA1B, ECM1, SERPINA3, SIK1, ANOS1, SSC5D, CLCN6, PLAT, PCDHB6, HAS2, KRTDAP, COL4A1, BEX1, EDIL3, COXFA4L2, STEAP3, MYO1B, FST, PHF19, LY6G5B, GNG2, COL18A1, TUBB2A, VWCE, CFAP44, SPINK7, FAM43B, LIME1, ZNF582, CAVIN3, NUDT13, DPYSL2, PIP4P2, C3AR1, NUDT11, PGBD1, PTPRS, RBP5, STC1, STMN1, ZNF551, B3GNT5, KIRREL1, IGFL4, KCTD15, ZNF33B, CSF1, SNRNP70, SEPTIN5, PEG10, GLT8D2, CPA4, SLC2A6, SIX2, ARHGAP30, TSSK4, DDX11, ARHGEF1, DDX39A, KRT81, SHISAL1, CDC25B, PODXL, RASA3, MAP7D2, NBPF15, MCM7, SLC4A3, CLSTN2, CRABP2, NTM, PNN, DPY19L1, GLIS3, TWIST2, CGB7, TUBA1A, KHDRBS3, PREX1, TBC1D3F, GPC2, LUZP1, DNAH11, CD163L1, MAPK11, LRP4, ATAT1, LGALS2, FHOD3, FILIP1L, BNC1, MAMDC2, SPRR2D, S100A1, APLP1, CCDC74B, MEAK7, ASPHD1, DACT2, MSN, CALB1, MOK, ZNF778, ICAM5, SARS2, TNC, TMC7, COL6A1, COL16A1, KRT14, IFT122, FGF5, ZNF208, LHB, ADAM12, THSD1, VCAN, ADAMTS14, ZMIZ1, IRX4, PLD5, SYNGR3, NLRP10, SOX11, GFI1, RIC3, ANPEP, SOX9, GJC1, TNFRSF19, RGPD2, AMY2B, ETS1, E2F7, PHC1, FAM193B, GLMN, ERAP2, PLEKHO2, GLIPR2, HCAR2, BOP1, PRB1, PAMR1, ANKRD1, KCNA7, MYL5, MUCL1, FSD1, SUGCT, EPC1, EMP3, ZNF335, SRSF2, LBR, MSC, FTSJ1, PTGS2, PCDHGA11, RELN, LOXL2, TAGLN, RBP1, MSANTD3, FUT8, MDM4, F2R, PLA2G2A, DEFB4A, GOLGA8B, SPRR2B, PCDHB10, RASD1, PPP4R4, GABRE, ABL2, PTX3, TMEM255A, MTURN, ADAMTS15, IGFBP3, GSDMA, RNASE7, MAPK12, NKTR, LCE3D, MEIS3, MFAP5, ZNF286A, STC2, HMGA2, PDCL3, ERP27, CEP135, JPH2, PDZD7, LRRC17, GRID1, TGFB2, CENPO, RFLNB, DYSF, BMP1, LMNTD2, ZCCHC24, SRPX, C1orf74, POGZ, EGLN2, KCTD7, NEURL3, CCDC80, LRRC32, LVRN, ZEB1, OVCH2, CPAP, KCNH3, FNBP4, TUBB2B, LPIN3, C1QTNF6, MMP24, NGFR, RIMKLB, PNISR, GDPD5, IGSF9, MELTF, CPNE7, MYH16, CHTF18, PPRC1, THBS3, JOSD2, DNA2, ADGRB1, EPM2AIP1, CD83, MAMDC4, FHOD1, GAS7, TMEM18, COL7A1, MUC19, MEX3A, COL22A1, RPS15A, TOE1, KLK6, RRAD, PGBD5, BICC1, TRABD2B, WSB1, SLC9A5, PCSK1N, CHEK1, PNRC2, FOSL1, LRAT, IL1A, TMEFF1, TBC1D3, CCN2, TUBB4B, RPL17, GJC2, GPR68, CENPF, ITGA9, PTHLH, FIGNL1, AMT, ZDHHC17, KIFC2, ST3GAL2, KRTAP2-3, KPRP, SPTBN5, ARHGAP22, THOC6, PTPRE, MARVELD1, ZNF776, LPXN, TGFBI, SYDE1, COL6A2, ZNF703, LCE1F, ANKUB1, THSD7A, RFX2, CLTCL1, PLCH2, COL4A2, PLEKHO1, AXL, MMD, SCG2, LY6G6C, NXF1, ARHGEF35, HTR1D, TNFRSF25, CSPG4, HES7, RAB3B, CALB2, IGFBP6, SRSF6, SPNS2, RBM46, NOTCH1, OSGIN1, NSG1, C8orf58, CCDC8, NMU, MT1E, NOXA1, EIF4A1, GLI4, EFNB2, ANKK1, LMCD1, ACTB, KRABD3, NDUFA11, CAP2, MAP1B, GSTM4, LUC7L, CAVIN4, CKB, SLC38A5, CDC42EP1, DBN1, LGALS1, PDGFA, MFAP2, NEK6, MXRA8, S1PR3, CRMP1, RUNX3, SH2D5, LIMK1, WNT6, PPP1R15A, POLI, CCND2, FADS3, NHLH2, CBX2, ZFP57, BMP6, PLXND1, SERPINB9, CNTNAP2, SAXO3, GPC6, DPYSL4, CENATAC, PCDHGB4, CLPB, PILRB, CAV1, MPP1, PROKR2, NPIPB15, SMTN, ZNF692, TMEM88, CROCC, PLA2G2F, CCL28, SDC3, VIM, NXPH4, GOLGA7B, FKBP10, DLC1, BIK, CGB5, NETO2, ZNF628, TPST1, FLI1, CORO7, SPRR2E, RGS20, PDLIM2, SERPINB7, MEX3B

Column: iovs-65-12-40_s004.xlsx-scramble_lowerthan_shPAX6-ID
Genes (962): RBP5, TMEM130, VGLL3, FOXE1, KRT80, SRSF2, CHAMP1, ABTB2, GFPT2, CLDN9, ARMC5, KRTAP2-3, CGB5, KIRREL1, PTMS, MMP8, KIF26B, KCTD15, PHLDB2, CGB8, DLX3, BNC1, MELTF, LRAT, SFN, RRAD, COL22A1, ATAD3B, RUNX1, EZH2, AMOTL2, INSYN2B, LDLRAD3, TRAM2, GLI3, LCE1A, MYL9, OVCH2, COL4A6, ANXA6, CORO1A, EDA2R, MDM4, MMP9, SUGCT, FIGNL1, PLP2, CDK5R1, FLI1, EFNB2, PTPRE, NOTCH1, ENO3, C6orf141, NEFH, GPC2, UVSSA, MMP24, SLC38A5, GRB10, SDK2, ZNF551, FSTL1, CFAP44, OLFML2B, PEG10, KPRP, ZNF703, PCNX4, MAP1B, ANO9, TYMS, RAET1L, COL1A1, LHB, RBMX, RTN4RL1, ATP12A, DEFB4A, CDA, LENG8, LGALS2, CFAP251, NEURL3, ADARB1, CREB5, SACS, ADRA1B, NES, S1PR3, PAMR1, JAG1, NAV3, TEPSIN, CSPG4, LBR, PCDHGA11, PLCH2, SCNN1D, KLK14, RNF207, CSMD3, SLC16A9, LCE3D, SOX9, ATXN7L2, KATNAL1, SDC2, AJAP1, ANKRD1, ZNF345, NMU, POGZ, ZNF892, IL1B, GLS, MLLT11, IL33R, APCDD1L, SLIT3, C6orf15, MSRB3, ADAMTS14, MYLK, PLCL2, APLP1, SH3YL1, TGFB2, SPRR2E, CD1D, HNRNPDL, PNN, KCTD7, MATCAP1, SMTN, HMGA2, COL5A3, GRID1, CCND2, CENPO, EMP3, SCART1, KLF2, PORCN, RELN, MASP2, CAPN2, SLC2A3, CARD10, MEX3A, CRCT1, C5orf46, PCDHGB4, WDR18, ARVCF, NCOA5, PPP4R4, NDRG4, FADS3, TMEM131L, ZG16B, CSF3, USE1, AMT, UPP1, SIK1, HSPA12A, F2R, RPL17, PDPN, SLC19A1, MMD, FNBP4, CCL28, NEFM, OLFM1, GXYLT2, PDGFA, CD83, PKP2, LDLR, TUBB, MCM2, PAPPA, ELFN2, PWWP3A, SERPINA3, CPA4, PCDHB10, GOLGA8A, MT1E, MARVELD1, ODAPH, ZBTB12, YJEFN3, THBS3, SEMA6B, FGFBP1, SBSN, PTGS2, SPNS2, KRT6A, ICAM5, SSH1, MEAK7, SNAI2, CYGB, ZNF561, TMTC4, ADAMTS15, SRSF6, CLCN6, NXPH4, TOE1, DSCAM, FANCC, CNTNAP2, C1S, PNRC2, FLNB, MSC, PREX1, PDLIM2, TSHZ3, PTHLH, GPAT3, PODXL, BTBD19, MUC19, NOG, MAMDC4, GSTT2B, LIMD2, PRRT2, FABP3, TIAM2, SYNGR3, DBN1, HCAR2, DPY19L1, FEZ1, LIME1, COL27A1, GABBR2, MAP7D3, CAP2, ATP8B2, CCDC9B, THSD1, NEDD4, GPC6, ALPI, NCAM1, IRS2, GLI4, ADAM12, GSTT2, DYSF, ARHGAP33, ASPHD1, PMP22, TUBA1B, FAM167A, SYNE1, MAP2, PILRB, LOC122539214, HR, GLIS3, IGFL4, CD163L1, POLI, SLC2A5, GLI1, TPX2, SGCA, PLAT, KRABD3, SARS2, STMN3, COL3A1, MAPK15, COL4A5, IRF9, CCDC8, ZNF300, RUNX3, GJC2, PHF19, PARD6G, MPP1, LIPK, CDC25B, ROBO3, SMPD3, CDH3, CNN1, PDCL3, FHL1, MAP6D1, MAP7D2, MTURN, CCNL2, CDH13, ABL2, EPM2AIP1, MARCHF1, MSANTD3, JMJD7-PLA2G4B, KRT6B, ZNF208, CLIC3, BCL11B, FLRT2, FAM193B, CKB, RGPD2, MICALL1, CAVIN4, WDR97, ODC1, LIPG, MNMIP1, CENPF, C1QTNF6, FST, NNAT, ANPEP, GATA6, KLK6, PPIF, ACTRT3, PHC1, ANKK1, LY6G5B, UCK2, CGB7, IFFO2, ARHGAP30, HTRA1, MTMR11, PGBD1, TRPV3, CDH5, CCNL1, CEP95, COTL1, LRRC32, CCDC14, CTXN1, KIAA1755, STMN1, ADCY1, PMEPA1, NHLH2, TRIM66, SPRR2D, GFI1, SRSF5, RBM3, CRABP2, TPM1, FLNA, LRRC10B, LOXL2, CHKB, CCDC74B, SLC25A27, BACH2, MSN, TOX2, PCDHGA2, CORO7, CSGALNACT2, CLTCL1, MXRA8, BMP1, SULF1, PCDHGB3, PSORS1C1, COL4A2, IL18BP, LCAT, CMTM3, AMY2B, PCDHGB7, MICAL1, SHISA2, SIRPA, ZNF17, NXPE3, CALB2, THSD7A, NUDT13, KCNMA1, RASD1, ZNF776, COL7A1, CDH4, RTN4RL2, DKK1, DFFB, DDX39B, SYDE1, QKI, WNT6, IL31RA, MMP2, COL5A1, IL1A, TUBB2A, TUBB2B, ATG16L2, NUAK1, ZBTB37, RBIS, LCE3E, CHST10, MYH16, TMEM18, MFAP2, FAM156B, LGALS1, MYC, GPER1, TMEFF1, NUDT11, ZNF778, CNTNAP1, RIMKLB, TGFBI, CLPB, LIF, RBM24, LVRN, CLCA2, CPT1C, SH2D5, CAV1, THOC6, GOLGA8B, RBP1, FIGN, MFNG, SALL1, ACIN1, LPXN, IL1RAP, DISP2, CSF2, SPINK7, STK32B, EPC1, SLC9B2, FOLR3, GSTM4, GALNT10, ONECUT3, CDC42EP1, SLC39A13, WSB1, CTTNBP2, ADGRA3, E2F7, CAVIN1, FAM43B, MAMDC2, OR2I1, ST8SIA1, RASSF10, CDH11, GOLGA7B, GDNF, JUN, POU2F2, FKBP10, ETS1, CSDC2, NPIPB15, PDZD7, EDN1, ITGA1, LIMK1, DLX2, PLEKHO1, HNRNPH1, DACT2, PTX3, PRB2, CACNG8, ZNF532, CALB1, ARHGEF35, AJUBA, SHC3, MYH9, SNAI1, CHEK1, GSTM1, ZNF286A, CHML, RPL36A, SLC30A4, FSTL3, GABRE, C1orf74, COL18A1, RAB3B, ZNF33B, COL6A1, HNRNPM, TNNI2, RPS23, ADAMTSL4, PSMD9, IL32, TTLL3, CALHM5, RBM46, MYCN, CHTF18, SLC4A3, TNF, KDR, PHLDB1, BEX1, ALOX15B, RFLNB, SCG2, AMIGO2, RFX2, RPS15A, TMC7, ZNF521, INHBA, SEPTIN5, CLSTN2, CCDC88A, POLN, IGFN1, PLA2G2F, TMEM198, ARHGAP22, MN1, PCDHGA6, NHLRC4, THOC1, SNAPC4, LUC7L, SERPINB9, MAP3K12, DOCK11, NDST1, PLPP4, CSF1, CCDC80, PBRM1, APBB2, VWCE, MYL5, RHCG, SRRM2, PLEKHO2, PGBD5, TP73, FOSL1, PNISR, METTL18, CENPT, DLK2, GAS7, VNN1, MRNIP, KRT14, ST3GAL2, TGFB1I1, TRABD2B, ITGA9, SLC9A3, MAB21L4, PLOD2, STK11IP, TCHHL1, IGFBP6, STX2, PAX8, ATG9B, TLR6, SDC3, WDR54, SOX11, TBC1D4, ZMIZ1, PROKR2, EGR3, CSF1R, OSGIN1, GLIPR2, EGLN2, LIMK2, PABPC1L, DDX51, KIFC2, MAPK12, C8orf58, KCNJ12, SIX2, FBXW10, JPH2, L3HYPDH, CAVIN3, C1QTNF1, CBX2, SMOX, ASB1, A2ML1, CNFN, KCNJ15, SPTBN5, ZP4, TLN1, CDH2, TSPAN7, SPOCD1, RNF222, COXFA4L2, GLIPR1, ATAT1, ST6GALNAC5, TMPRSS11F, SLC26A2, DNA2, OTUD3, NOXA1, FAM76B, HIP1, LRFN4, GLMN, TSPYL4, MUCL1, DDX39A, TUBA1C, ANKUB1, IGSF9, VEGFC, SLC43A2, MGAT5B, PRR22, PLIN4, HSF4, RBM6, NGFR, PARVB, ZFP57, PCSK1N, ECM1, TAGLN, MSANTD2, TPM2, B3GNT5, ZNF692, SEMA7A, GSDMA, LRP4, NSG1, SUV39H1, SERPINB7, MEOX1, CEP135, ODAD1, MYO1B, SLC7A1, KHDRBS3, RET, APBB3, EDDM13, NCR3LG1, FBXL16, CCN1, RASA3, VASH1, SLC68A1, TNFAIP3, JOSD2, TSSK4, CMKLR2, C22orf23, NACC2, TMEM255A, SBK1, SFRP1, FZD2, CAMKK1, SCN3B, CENATAC, TOP1MT, ADAMTS9, COL4A1, NKX3-1, NLRP10, WASF1, FUT8, GNG2, TTC32, MCM7, ZCCHC24, UBASH3B, PTPN21, RPS2, GREM1, NDUFA11, DNAH11, LRRN1, KCNA7, KLC1, LOXL4, DPYSL4, PLXND1, PLAUR, EN2, LUZP1, MYO15B, ACAP3, TRIO, ANK1, FAP, RGS20, SLC2A6, PTPRS, ZNF784, ANKRD13B, HAP1, ACTN1, SERPINB13, PCBP4, EPHB2, DIAPH3, UCHL1, IGFBP3, BIK, MDC1, NFATC1, SRSF3, NAA80, IFITM10, ARHGEF1, CPAP, GDPD5, GLT8D2, PAQR6, NFKBID, PRICKLE1, SRPX, SV2B, SHISAL1, ZEB1, MFAP5, TCHH, ERAP2, SPRR2G, TIMP3, BMP6, CNTN3, EPAS1, PTBP2, ZNF697, SNRNP70, VCAN, AXL, CCL2, BFSP1, DPYSL2, EIF4A1, EPC2, ANO4, TMEM88, IL11, AGAP6, PID1, ZNF708, KCNH3, TAF1D, TNFRSF25, COL16A1, LMCD1, CDK6, PRICKLE2, HES2, GABBR1, PLD5, RIC3, ARHGAP8, ASNS, C3AR1, PRR9, FJX1, ROR1, PDGFB, GPR68, SOCS3, LPCAT2, TNIP3, SPEG, NKTR, MMP24OS, CCN2, PLA2G4E, NT5DC3, MOK, STC1, CORO6, IL1R2, CTNNAL1, FUS, PIP4P2, STEAP3, GJC1, CDK14, IRX1, FGF5, NUMBL, HES7, FHOD1, DLC1, S100A1, LCE1F, NRG1, LPIN3, CRISPLD2, UNC5C, TRAF1, DDX11, ADGRB1, PPP1R15A, NOCT, KRT81, THBS1, KCNAB2, ZNF335, ROBO4, ITGB4, SLC43A3, SLC2A9, NOS3, MEX3B, KRTDAP, AHNAK2, TUBA4A, TNFRSF10D, COL1A2, NT5C, SAXO3, MAPK8IP3, PXDN, HS3ST3A1, LRRC17, PDLIM7, GPRIN1, BAMBI, TPST1, FILIP1L, HS3ST2, TNFRSF19, VIM, CACNG4, GPR176, SFPQ, TUBB6, KRT6C, NETO2, PPRC1, ZNF628, FTSJ1, FBN1, PLA2G2A, IFT122, C1R, TNC, SEC31B, POSTN, FHOD3, FOXD4L1, CDHR2, FAT3, SLC9A5, FRMD4A, ZEB2, SYT14, RTTN, MMP11, PRB1, STK17A, IL6, STC2, PLD6, TWIST2, SHH, ACTB, ZDHHC17, COL6A2, ZNF469, EYA4, PUS7, PLEKHG5, PCDHB6, PKD1, SEC14L2, PLA2G6, UCN2, NKX1-2, RHOB, FBN2, DIRAS1, CRMP1, EDIL3, LMNTD2, SERPINB2, SATB2, IRX4, ACTBL2, ALOXE3, ANOS1, RIPOR2, ERF, SPINK6, HAS2, NTM, NEK6, TOX, BICC1, RNASE7, KLF7, SLC25A37, ERP27, NXF1, ERV3-1, TUBA1A, TRAF3IP3, TUBB4B, FRMD6, RNF38, CROCC, SSC5D, FSD1, KIAA1549L, KBTBD8, GARIN1A, MAPK11, BICD1, LY6G6C, TMPRSS11E, HTR1D, CDH8, CPNE7, PCDHGC5, KLHL4, PTPRD, PHLPP2, SPRR2B, MYADM, MEIS3, ZNF582

Column: iovs-65-12-40_s005.xlsx-scramble_lowerthan_shWNK2-SYMBOL
Genes (344): TRIB3, PLAGL2, SOX9, NIPAL4, TNF, ZNF703, CSF1R, HAS2, C3AR1, MICB, LTBP2, KIAA1755, ALKBH8, IRX4, TRIM46, MEX3A, CBL, ACTB, IFI6, BMP4, CARD10, IL1A, COL1A2, NPFFR1, TUBA1A, TREML2, BICC1, HMX3, TFAP2A, SHISAL1, KRT16, PCDHGC3, MYC, HOXA1, CYP2S1, MMP2, CSF1, AXL, MTSS1, NTM, C1R, EGLN3, ACTN1, RFLNB, CCN2, TUBA4A, NRN1, FAM20C, ANGPTL4, NACAD, HORMAD1, GADD45A, ABCA1, ACOT7, ROBO3, ABCC3, ST3GAL2, HTR1D, P2RY6, HCAR2, ADAM12, ERRFI1, PLEK2, LURAP1L, TINCR, NLGN2, CDKN2B, ITGB3, ATP12A, TAGLN, GSTM4, KDM6B, NUMBL, G6PD, KLK5, PAQR8, KCNMA1, CKB, RFLNA, CHAC1, IFIT1, RCOR2, LOXL4, CYP1A1, ITGA5, NEURL3, SLC9A7, NEURL1B, SPRR2A, PLPP4, POU2F2, STC2, NOG, KCNAB2, FOSL1, SERPINA5, KRT6A, CNN3, ADAMTS14, CLDN11, FERMT2, SOD3, TINAGL1, MFAP2, TUBA1C, RPTN, ARHGAP26, RASSF10, PANX2, GLIPR1, NDRG4, MMP9, NUPR1, TCF7, TRABD2B, HES2, GCNT2, IFFO2, SMURF1, BIK, LPXN, SERPINB2, CCR3, SPRR1A, PRR7, PDZD2, AKR1C2, GXYLT2, HS3ST2, OR2I1, KLHL38, RFTN1, SPRR2D, C1S, MGAT4B, SLC28A1, ST3GAL5, COTL1, PLEKHO2, KRT6B, EIF4EBP1, CDK14, ZNF469, MELTF, LBR, IL1B, SV2A, DZIP1, SEMA7A, CDH4, CALB2, ANKRD1, DNM3, PRAG1, CBS, FAM3C, THBS1, HMOX1, PLXND1, NES, CD83, PHLDB2, ADAM19, MMD, PLEKHA6, S100P, TPX2, ODAPH, AKT3, GBP6, ADM2, SLC20A1, NOCT, GPRIN1, KIF6, THRB, NFIX, H1-0, DEPP1, VGLL3, GATA6, PPARG, KRT17, MARVELD1, TOX2, BCAR3, AKR1C3, TNFAIP3, CA12, SERPINE1, ISG15, RNF39, SBK1, THY1, SLC16A1, ADGRA2, ARTN, RMI2, WNT7A, NOVA2, CXCL9, TPST1, GBP2, CLTB, SF3A2, SFRP1, MYH16, ZCCHC24, GRB10, PLEKHA4, TAGLN3, SPRR1B, TSPAN2, PIM1, GRK5, ANK1, HR, LIMK1, MYL9, ADRA1B, CDKN1B, PITPNM2, SHANK2, KLHDC7B, CALHM5, FOXE1, SERPINE2, TTYH3, PTMS, PLEKHO1, RGS3, SPOCD1, ADAM8, IL32, DPYSL2, SYNJ2, TGFB2, VEGFA, BARX2, AREG, CYP27A1, LOXL2, CRABP2, THBD, MLLT11, PLAUR, SH3KBP1, G0S2, CMTM3, TMPRSS11E, SLC2A3, ADGRB1, MYADM, IFIT2, KIF3C, AKR1B10, CX3CL1, VEGFC, FSTL1, UBASH3B, FSTL3, PCDHGA12, MAP2, BASP1, SLC44A2, PPP1R18, MXD1, FAM219A, BEAN1, FSCN1, ABL2, PTPN12, CDK5R2, ATP8B2, TNC, NFE2L3, MICALL1, NKX3-1, IRF2BP2, DLX2, ENO2, E2F7, LRRC8A, SAMD4A, IL36RN, GRPEL2, PDLIM7, CCL2, RHCG, ROBO4, RAC2, TMEM132A, POPDC1, IFITM3, GBP5, SHMT2, INHBA, B3GNT5, PFKP, STAT1, MSN, L1CAM, TXK, PAPPA, SLC45A3, DHRS2, GALNT10, IGSF9B, MTMR11, GPR157, TIMP3, ADAM28, LMCD1, WNT5B, MDGA1, COL1A1, RRAD, CNTNAP3B, TTLL4, TTYH2, ANKRD13B, PDLIM2, GFPT2, TUBB2B, FZD10, SLC2A12, HMGA2, PI3, DCBLD1, LGALS3BP, BMP6, DPP4, SLC2A5, TIPE1, MARCKSL1, CCNA1, CACNG4, NPBWR1, HLA-F, GRAMD1A, IGFBP4, MAF, SLC29A3, HSPA6

Column: iovs-65-12-40_s005.xlsx-scramble_lowerthan_shWNK2-ID
Genes (341): C3AR1, PLAGL2, RFTN1, L1CAM, ARTN, NOCT, HMX3, CCN2, RCOR2, MAF, IGSF9B, ROBO4, PLEKHO2, PIM1, LGALS3BP, TFAP2A, THY1, FOSL1, GRAMD1A, RRAD, IFITM3, ARHGAP26, TUBB2B, CALHM5, TTLL4, TXK, CRABP2, DPYSL2, MLLT11, FERMT2, PLXND1, IFFO2, NRN1, INHBA, KRT17, DNM3, MAP2, SEMA7A, SHMT2, HLA-F, MMP2, POU2F2, TUBA1C, PRR7, LOXL2, MYADM, MARVELD1, FSCN1, CDH4, NDRG4, SPRR2A, NACAD, WNT5B, ISG15, ADGRA2, ATP8B2, PCDHGA12, TRIB3, TNFAIP3, NUMBL, CDK5R2, ABCA1, ERRFI1, PLAUR, IL36RN, CDKN2B, KIF3C, CXCL9, MFAP2, RNF39, MELTF, TPST1, BASP1, SLC44A2, ENO2, KIAA1755, PAPPA, PLEK2, NFIX, PTPN12, TGFB2, NPFFR1, GXYLT2, NLGN2, CACNG4, GALNT10, KLK5, LPXN, AKT3, RASSF10, ABL2, SOX9, AXL, ANK1, TMEM132A, EIF4EBP1, SLC20A1, SLC28A1, DLX2, DHRS2, GPRIN1, RMI2, CALB2, GBP5, SLC2A3, GRK5, NOVA2, SPRR1A, ADM2, CD83, HR, ODAPH, FAM219A, AREG, SH3KBP1, LRRC8A, GLIPR1, G0S2, G6PD, PAQR8, TRIM46, CSF1R, SYNJ2, AKR1B10, GSTM4, FAM20C, KRT6B, KCNAB2, TIMP3, LMCD1, NKX3-1, CNN3, ITGA5, HAS2, MDGA1, VGLL3, TREML2, PLEKHO1, CARD10, ADAMTS14, TNC, TMPRSS11E, TCF7, BICC1, ADGRB1, FOXE1, RGS3, ADAM8, WNT7A, IFIT2, C1S, PDLIM2, MYH16, HORMAD1, GADD45A, NEURL1B, SERPINE1, IRF2BP2, ZNF703, THBS1, SLC2A12, IFIT1, C1R, CBL, MICB, IGFBP4, BCAR3, ROBO3, HMGA2, GRPEL2, CLDN11, DPP4, CBS, TUBA4A, TPX2, HSPA6, GPR157, SLC29A3, SERPINE2, RAC2, PPP1R18, CCNA1, NES, MARCKSL1, PANX2, H1-0, TIPE1, GBP6, MSN, COL1A1, MTMR11, PCDHGC3, COTL1, CNTNAP3B, SMURF1, ST3GAL5, ITGB3, MICALL1, FAM3C, RPTN, VEGFC, FZD10, DZIP1, SBK1, FSTL3, RFLNB, NTM, THBD, SPRR2D, BMP6, CDKN1B, ADAM28, CSF1, MGAT4B, GRB10, ANKRD13B, PI3, CCL2, LIMK1, TSPAN2, PLPP4, NUPR1, CDK14, NEURL3, SHANK2, GBP2, COL1A2, IL1B, LBR, ABCC3, SFRP1, TINCR, HMOX1, IFI6, BIK, SERPINA5, ALKBH8, PLEKHA4, STC2, SV2A, CKB, MMD, HOXA1, GFPT2, ACTB, KLHL38, CCR3, KRT6A, NIPAL4, BARX2, PDZD2, PTMS, ST3GAL2, SPOCD1, DCBLD1, TRABD2B, P2RY6, TUBA1A, TNF, EGLN3, ATP12A, AKR1C3, HS3ST2, TAGLN3, LURAP1L, CYP1A1, PITPNM2, ADAM12, THRB, SLC16A1, MEX3A, ANGPTL4, IL32, NFE2L3, CYP27A1, MMP9, ACTN1, HTR1D, SPRR1B, TAGLN, CX3CL1, SAMD4A, DEPP1, ADAM19, BMP4, UBASH3B, TTYH3, SLC45A3, CHAC1, SLC9A7, E2F7, PHLDB2, VEGFA, AKR1C2, ADRA1B, PPARG, KIF6, GATA6, HCAR2, TINAGL1, SLC2A5, FSTL1, MYC, KLHDC7B, MXD1, ZNF469, KRT16, CA12, BEAN1, SERPINB2, TOX2, RHCG, IRX4, SOD3, CYP2S1, ANKRD1, LTBP2, GCNT2, HES2, S100P, OR2I1, NOG, CMTM3, PLEKHA6, SHISAL1, TTYH2, ZCCHC24, ACOT7, KCNMA1, POPDC1, PDLIM7, KDM6B, SF3A2, PFKP, MYL9, CLTB, LOXL4, B3GNT5, STAT1, IL1A, MTSS1

Column: iovs-65-12-40_s005.xlsx-scramble_higherthan_shWNK2-SYMBOL
Genes (327): HLA-DRB1, GUCY1B1, SYT7, CCK, TMPRSS11D, TMEM176A, ITIH5, RAMP1, SUMF1, USH1G, CTNND2, HSD17B2, CYB5D2, MYOC, MT-ATP6, FBLN2, WNK2, FABP4, CRYM, HPGD, TSPAN12, ROPN1B, COL4A3, LXN, COL4A4, GPM6A, SERPINB1, PBLD, ZNF385D, CTSV, B3GNT6, CYP26A1, IRAK3, PRKAA2, PSG1, NFAM1, AMTN, NTN1, CCDC3, SSC5D, IVL, LRRK2, MUC7, KRT13, CPE, UBE2Q2, BAG1, ZFP57, FMO1, ALDH3A1, COL6A6, HGD, IQSEC3, CADPS2, KDM5D, KLHL14, ADPRH, MSI2, MAFB, SLC4A4, HMGN5, PLEKHS1, TRNP1, IRAG2, RASSF6, IGFBP5, SLFNL1, FSIP1, TPK1, SVOPL, GRIN2A, TMEM63C, PDZRN3, MAPK11, SELENBP1, TMEM37, MOXD1, PCSK6, PRODH, BAALC, VIT, FMO4, ACCS, ENPP2, OLFML3, HLA-DRA, CHRNA7, AOC1, TRIM36, GCNT1, MT-CYB, XKR4, COL12A1, LYPD6B, GSTA4, GREM1, BBOX1, KRT12, FAM169A, FMO5, GRAMD1B, BCAM, SLC15A2, KIF20A, NMNAT2, APBA1, FER1L6, LGALS7, HENMT1, GPR37, SPON1, SLC34A2, PTPRZ1, PODN, DPP10, EPHX2, EEIG2, NTRK2, CFI, PFKFB3, WDFY4, CLCA4, ARHGAP40, SPP1, TMEM47, LYNX1, NCALD, ZNF135, INSYN1, HLA-DRB5, EIF1AY, OGFRL1, PLXDC1, ANKRD34C, ACO1, S1PR1, CNTN4, BMP7, GLUL, TCEA3, TMEM273, BMP3, MGAM, DOCK8, CPNE4, ZNF626, SPTSSA, CACNA2D1, MAP6, CTSF, CTPS1, GSTT1, CUL4B, CST2, CA8, RNF152, LOC102724197, HECW2, NKAIN4, KMO, SLC5A8, TMEM178B, IDI1, BRINP1, ADGRL3, MT-ND2, SCIN, LAMB4, MT-CO3, MT-ND5, CACNA1D, ERICH5, SFXN2, IL20RA, AQP5, GUCY1A1, KRT40, SLC16A7, MYLIP, SULT1E1, SLITRK4, ATP23, ALDH1L1, ADGRL2, LAMA2, SLC12A2, HUNK, ATP10B, CPNE8, HTRA1, DAPL1, CD4, SULT1B1, DMRTA2, ALDH1A1, PPP1R3C, VNN2, LPA, C1orf226, MALL, SLC38A11, CELF2, B3GALT2, EXOC6, KCNK10, ABI3BP, SLC6A20, S100A8, MGARP, AIF1L, PPP1R9A, SRPRB, SGK1, NBEA, PPM1L, MT-ND6, UTY, C20orf202, CDHR1, EMB, RBBP8, CST5, PECR, MSMB, SLC40A1, ALOX5, CHST4, PIK3CG, HEPHL1, NCAM2, CAPN13, HCLS1, LYPD2, SLC6A14, HMGCS2, NINL, UNC13C, ERN2, MBNL3, FDCSP, SYTL5, ACYP2, CEP70, SIAE, PLBD1, ACACB, CD177, DIO2, CRYAB, IRX6, PKIB, MATN2, CRLF1, SAMD3, MYLK4, MMP10, ATP13A4, PTPRN2, PCDHB13, MUC22, ALS2CL, FAM20A, MOGAT2, NLGN1, LYPD6, BMERB1, PPBP, TMC5, MPPED2, IGFBP2, EGFL6, MT-CO1, KIT, TMEM176B, PPP1R12B, NCMAP, CPAMD8, PLTP, BCAS1, ARL4D, TBC1D2, NUDT16, PAX6, DSG1, PHEX, SLC1A4, MT-ND3, QPRT, NALF1, HECW1, NPL, KIF21A, CHST2, ZNF641, SLC26A4, RCAN2, ANGPTL7, SEMA3E, RYR1, RASGRP1, ADI1, CP, GHR, TGM1, CXCL17, GALNT13, TMEM169, ZBTB7C, IL13RA2, FOS, GYG1, PLCB4, SUCO, MEIS1, ANGPT1, PROS1, NIPAL2, CIITA, ARHGAP20, TMEM200A, CLU, NDST4, PIP, PRKAR2B, TRPM3, ACSS1, CHL1

Column: iovs-65-12-40_s005.xlsx-scramble_higherthan_shWNK2-ID
Genes (313): CST5, EMB, CST2, MBNL3, HUNK, ZNF385D, MMP10, SFXN2, SYTL5, KDM5D, PPM1L, ZNF135, HTRA1, IL13RA2, MYOC, FMO1, SPTSSA, COL4A4, KMO, PODN, TPK1, MALL, APBA1, MOGAT2, IDI1, FAM169A, DMRTA2, CTPS1, NUDT16, MEIS1, CACNA1D, XKR4, GYG1, PSG1, KRT40, EXOC6, CD177, INSYN1, BMP7, B3GALT2, BAG1, UBE2Q2, C20orf202, ACACB, CHST4, PROS1, IGFBP2, WNK2, HMGCS2, EPHX2, TGM1, RNF152, CYB5D2, CNTN4, PCSK6, CDHR1, DPP10, BCAS1, ALS2CL, PKIB, IRAG2, TBC1D2, NBEA, SLC16A7, ABI3BP, PPBP, PTPRN2, MYLK4, ZBTB7C, PLEKHS1, NTRK2, IL20RA, PRKAR2B, MATN2, HECW2, NFAM1, NCAM2, CYP26A1, GSTA4, CD4, SIAE, NTN1, NKAIN4, PIP, TMC5, MUC22, CA8, NIPAL2, NDST4, TMEM37, AIF1L, HLA-DRA, COL4A3, HMGN5, ALDH1L1, MPPED2, RASSF6, KRT12, TMEM273, GRIN2A, ALDH3A1, CHST2, TMPRSS11D, LGALS7, PDZRN3, TMEM47, SPP1, NCMAP, CPNE8, DSG1, HGD, FMO4, UNC13C, BMERB1, ROPN1B, ADI1, LYPD6, B3GNT6, CHRNA7, PFKFB3, SLC40A1, MAP6, TCEA3, RAMP1, ERN2, PIK3CG, RCAN2, CLU, PHEX, BCAM, PBLD, NPL, NMNAT2, SLC34A2, SEMA3E, FOS, SUCO, NCALD, CFI, BBOX1, TRNP1, GREM1, IGFBP5, SLC26A4, TSPAN12, CRLF1, KLHL14, ITIH5, SULT1E1, HEPHL1, NINL, DIO2, USH1G, MSI2, FMO5, PCDHB13, TRPM3, AOC1, ALOX5, GUCY1A1, TMEM63C, CLCA4, ZNF641, LPA, TMEM176A, PLXDC1, ANGPT1, CPNE4, SLC6A20, OGFRL1, TMEM200A, SAMD3, SSC5D, FDCSP, ANGPTL7, CACNA2D1, CTNND2, ALDH1A1, ADPRH, CPE, CHL1, MOXD1, TMEM169, SGK1, VNN2, ZNF626, RBBP8, TMEM178B, GHR, HENMT1, ATP10B, AQP5, EGFL6, NLGN1, LYPD2, GRAMD1B, ADGRL3, LAMA2, ZFP57, KRT13, BAALC, SVOPL, PECR, MUC7, SLC15A2, PPP1R12B, KIF20A, KCNK10, ENPP2, CRYM, PRKAA2, IVL, MGARP, MAPK11, CRYAB, HCLS1, KIF21A, FER1L6, IQSEC3, GPM6A, ANKRD34C, ARHGAP20, UTY, CUL4B, IRAK3, GUCY1B1, BRINP1, ATP23, SCIN, SYT7, S100A8, LAMB4, VIT, DOCK8, TRIM36, SLITRK4, RYR1, NALF1, SLC1A4, PLTP, SLFNL1, PTPRZ1, CTSF, AMTN, DAPL1, SLC12A2, GCNT1, FSIP1, SLC5A8, EIF1AY, EEIG2, S1PR1, CCDC3, PLBD1, IRX6, PPP1R3C, HPGD, LRRK2, CAPN13, LYNX1, CTSV, CXCL17, GPR37, KIT, ERICH5, CP, ADGRL2, ARL4D, CADPS2, HLA-DRB5, HSD17B2, TMEM176B, ACCS, CEP70, PRODH, SERPINB1, ATP13A4, CPAMD8, HECW1, CIITA, ACO1, RASGRP1, FAM20A, QPRT, SLC4A4, GLUL, PAX6, FBLN2, MAFB, FABP4, CELF2, ARHGAP40, ACYP2, C1orf226, SELENBP1, PPP1R9A, ACSS1, SUMF1, BMP3, MGAM, OLFML3, MYLIP, PLCB4, SULT1B1, COL6A6, LXN, LYPD6B, HLA-DRB1, CCK, COL12A1, SRPRB, SLC38A11, WDFY4

Column: iovs-65-12-40_s006.xlsx-437_downregulated_genes-SYMBOL
Genes (415): SYTL5, PELI2, SYTL3, SLC34A2, NTRK2, FBP1, TRIM31, SELENBP1, SLC6A14, NQO1, SPECC1, PSMB10, BEND7, LMO2, BID, SLC26A4, POU2AF3, CDH6, SP140, JCAD, EPHX3, SYT17, CHL1, CCDC88B, ILDR1, BST2, CYP4V2, NOX1, ZBTB7C, LGALS8, FER1L6, FBLN2, IRX6, CTSO, SAA1, CREB3L1, SAA2, CMYA5, FAM107A, SUOX, NTN1, N4BP2L1, TFPI, CD55, EHD3, HERC6, HLA-B, CLIC6, FUCA1, TRPM8, RASAL1, PIK3IP1, B3GNT7, C2, RND2, GMDS, LRG1, GPR37L1, APOD, PPBP, PRSS22, SMOC1, CAPN5, GDF11, ADA2, DOK1, PSMB9, JDP2, CPNE4, BCAS1, SLC52A3, TMEM116, UBE2L6, MMP12, MMP7, CRYAB, MOCOS, SLC16A7, LRMDA, FAAH2, GK, DPYD, TMEM37, LYPD6B, NCMAP, MDK, TSPAN1, ETV7, BAALC, CEACAM7, GUCY1B1, DUOXA2, WNK2, MOGAT2, PRKAA2, GOLM1, PADI1, GNS, GALM, NOS2, FMO1, PEX6, EPB41L1, IL1R1, MUC4, CTSB, ADAM28, EPS8, ITIH5, CYP27A1, TMEM169, CLDN10, AGR2, APOL1, DUOX2, TNFRSF10C, IL7, SVOPL, ATP10B, SLC12A7, FYB2, LHFPL2, TLCD4, ALDH5A1, GPR143, PSMB8, KLHL30, THEM6, MUC20, LCN2, SORBS2, CALML3, WFDC2, COXFA4L3, SLC5A8, OSBP2, MTNR1A, CPD, ATF7IP2, SLC37A1, CNTNAP3B, CLDN3, PARM1, ADD3, SLC44A4, PPM1K, ERN2, STAT4, TRIM2, FAM131B, MAP6, UNC93B1, BRINP1, ERMP1, CXXC5, PPP1R12B, LYPD2, CLCA4, NKAIN4, MX2, TJP3, RCAN2, GDF15, FUT6, NPTXR, KIAA0513, NSUN7, TXNRD1, SLC40A1, SCCPDH, BEX2, CASP10, COL4A3, B2M, CEACAM5, SCARA3, CAPN13, MET, STS, ATP13A4, TMC5, DIO2, ALDH1A1, ABCD1, EGFL6, ENPP5, DTX1, TPK1, VAV1, B3GNT6, PDZK1IP1, ARFGEF3, CHRNA7, COL4A4, MUC16, NBEA, ABCC4, KMO, GRIN2A, RASSF6, PODN, IL4I1, PGCKA1, SLC5A1, B3GALT5, MUC1, TLE2, HMGCS2, CECR2, GALNT12, ADGRL2, SOX21, PSCA, LGMN, BCL2L14, PPM1H, ANGPTL7, FIBIN, ELF3, DOCK8, TNFRSF11A, GBP4, DTX4, LAMP3, HGD, SLC4A4, S1PR1, LZTS3, SLC2A10, GPCPD1, AKR1A1, SMPDL3B, C2CD4A, SEMA3A, APOL3, BTC, LXN, CHST6, NPL, OAS1, SEMA3E, CYP26A1, RRAGD, CXCL17, GCNT3, CORO2A, ACACB, ERICH5, PRRX2, GPX2, MYLIP, CGNL1, GMPR, EYA2, IQSEC3, ANGPT1, IGFBP5, PLEKHS1, FRK, IL19, ACE2, TRIM69, HSD17B14, SELENOP, CYP39A1, APOE, PRSS12, BTN3A3, PNMA8A, RAB37, HSH2D, WDFY4, YPEL2, TSPAN12, NDRG2, SIRPB1, OGFRL1, PON3, GLUL, MITF, SORBS1, PLEKHG7, CCNDBP1, GGT1, SLC6A20, ERO1B, PDE4A, CPAMD8, SLC12A8, CDC50B, RNASEL, SLC15A2, TMTC1, CEACAM1, TSPAN3, NMNAT2, TP53I11, PLIN2, INSR, ARSI, LUM, FCGBP, CEACAM6, IRAK3, IRF1, PIGR, GSR, SUCO, RAB17, LARGE2, KCNS3, HSD17B2, BAG1, TAPBPL, EDARADD, BMP3, SPOCK2, CFI, PTN, HKDC1, CARD11, MYEOV, GPRC5C, CCDC60, GCHFR, CLDN16, SOSTDC1, PKN1, TMPRSS4, TTC38, GPNMB, SLC1A1, BATF2, RFK, QPCT, CAPN14, LPA, SEMA5A, SRRM3, MGAT3, ALDH3B1, NFAM1, RTP4, STOM, DRC10, FUT2, PDE9A, SGPP2, MYRF, BTN3A1, LYN, FAM107B, ACER2, IDO1, GBP3, RNF150, MSMB, ALOX5, IL34, COMP, ARHGAP44, FOLH1, SLC35C1, KCNE3, FMO4, PTPRH, GLRX, SAA4, PIP, SLC7A2, RYR1, TNFSF10, CLIC5, SERPINB11, CLU, CPE, MYO5C, CTSS, IFITM1, KLHDC7B, CCDC69, PLEKHB1, ALPK3, RAB29, CCNO, STAT5A, REPS2, PLLP, VNN2, SLC27A2, TCN2, DHRS9, TMEM229B, GRAMD1B, CHST4, SLC60A1, HLA-C, POU2AF1, BMERB1, CYP24A1, ZNF648, SAT1, ATP23, TMCO4, DPYSL3, ENPP4, PIK3CG, TSPAN33, LGALS9, CTSC, CFB, AQP5, SIX4, CHKA, TSPAN6
